Gene lists read by software from the paper's tables and supplementary files (Rummagene). Names were converted to human gene symbols, whatever the organism studied; row order is not kept.

Genes (201): AMER1, MAPK8IP1, PPP2R1A, FBXW7, INPPL1, PRDM1, GATA2, U2AF1, TBL1XR1, PLCG1, MSH2, CDK4, PIK3R1, APC, KRAS, MEN1, RET, LIFR, FAT3, NAV3, CTNND1, FAT1, PTPRC, ERBB4, CNOT9, SF1, GNAQ, RASA1, GATA1, TGFBR2, TSHZ3, KMT2A, SIN3A, UNCX, TSC2, FGFR3, RAC1, MLH1, BRAF, CUL1, CIC, PGR, GNAS, SMAD2, ARID1A, IRF2, SMARCA1, CNGA4, SF3B1, FLT3, VHL, CHEK2, MED12, PIK3CA, ASXL1, MAP3K1, KLF5, ZFHX3, FGFR2, RPS6KA3, JAK2, GATA3, BCL2L11, MET, AXIN2, STAG2, ATRX, GNA13, RB1, BRCA2, HGF, BAP1, FGFR1, KMT2B, ALB, CTCF, EEF1A1, ABL1, RHEB, NUP93, PIK3CG, CDH1, TP53, STK11, SMAD4, RUNX1, CHD8, LATS2, SETD2, SMC1A, EP300, DICER1, ATR, MAP3K4, PDGFRA, SMARCA4, MAX, AJUBA, PTPN11, SMARCB1, SOS1, HUWE1, RAF1, PTPN22, TSC1, NFE2L2, ZFP36L2, NOTCH1, NCOR1, CHD3, NSD2, H1-4, RIT1, ATF7IP, EPAS1, JAK3, PBRM1, CREBBP, NSD1, BNC2, MGA, TET2, CEBPA, ESR1, ERCC2, CDKN2A, SPOP, NIPBL, MTOR, APOB, MSH6, DNMT3A, PPP6C, CTNNB1, RHOB, CSMD3, PHF6, ERBB2, TCF12, CHD4, NRAS, TNFAIP3, TCF7L2, KDM5C, PTPRD, POLRMT, ARID2, NPM1, PTEN, LRRK2, KEAP1, RHOA, ACVR1, MAP2K4, KIT, PIK3CB, KMT2D, ERBB3, ZNF133, HRAS, KMT2C, EPHB6, AKT1, MAP2K1, POLE, JAK1, ACVR2A, RNF43, PIK3R2, CASP8, ARAF, ZBTB20, RXRA, RBM10, GNA11, EPHA2, PTCH1, NKX3-1, CDK12, TAF1, EZH2, DHX9, DMD, NOTCH2, DDX3X, MACF1, MAGI2, IDH2, ATM, SOX17, ACVR1B, EGFR, BRCA1, IDH1, KDM6A, SMC3, RAD21, RRAS2, MAPK1, NF1, ZFP36L1
Column: DataSheet_1.csv--gene
Caption: specificity and positive predictive value (PPV) of 0.97 and 0.22 for NetMHCpan4 EL ( **Supplementary File 1**)  Click here for additional data file

Genes (8): BRAF, TP53, CTNNB1, RUNX1, MSH2, FAT1, NRAS, KEAP1
Column: Table_1.xlsx-ACC-gene
Caption: more than 1% coverage of multiple cancer patients in the 9079 TCGA cohort ( **Table S1**)  Click here for additional data file

Genes (80): MAGI2, EEF1A1, SMAD2, DICER1, MET, VHL, GNA13, U2AF1, JAK3, ERCC2, SMAD4, PDGFRA, ATM, BAP1, RET, NAV3, CHD8, KRAS, STAG2, PTEN, TSC1, ARID1A, ERBB2, FAT1, RXRA, RHOA, BRCA1, RHOB, EP300, BRAF, MLH1, KDM6A, CUL1, FGFR2, RB1, CTNNB1, PLCG1, RUNX1, CREBBP, EPHA2, CDKN2A, CHD4, DDX3X, ERBB3, IDH1, CASP8, SMARCB1, NFE2L2, TP53, PIK3CA, SETD2, MSH2, NF1, AKT1, NRAS, RHEB, ZFHX3, ZFP36L1, CHEK2, IDH2, NSD2, CIC, FBXW7, EPHB6, SMARCA4, NSD1, SF3B1, EGFR, FGFR3, FLT3, KIT, RPS6KA3, HRAS, PIK3CB, CEBPA, CDH1, JAK2, MTOR, PIK3CG, MSH6
Column: Table_1.xlsx-BLCA-gene
Caption: more than 1% coverage of multiple cancer patients in the 9079 TCGA cohort ( **Table S1**)  Click here for additional data file

Genes (65): PTPRD, ARAF, CDH1, HRAS, TCF7L2, ARID1A, LRRK2, PDGFRA, SF3B1, RB1, MEN1, SMAD2, STAG2, MAP2K4, CSMD3, TSC2, PTPN11, IDH1, MSH2, ERBB4, ATM, AKT1, BRCA1, EEF1A1, FBXW7, SMARCA4, MSH6, ERBB2, NOTCH1, INPPL1, TP53, DNMT3A, PIK3CA, MAGI2, KDM6A, ERBB3, RUNX1, TAF1, NAV3, SETD2, BCL2L11, KRAS, CASP8, U2AF1, RAF1, FGFR2, TSC1, KMT2C, MAP3K1, MLH1, EP300, RAC1, JAK3, STK11, CHD4, ACVR1B, BRAF, PTEN, AMER1, NF1, PIK3R1, SMAD4, MTOR, FAT3, EGFR
Column: Table_1.xlsx-BRCA-gene
Caption: more than 1% coverage of multiple cancer patients in the 9079 TCGA cohort ( **Table S1**)  Click here for additional data file

Genes (59): CREBBP, TSC2, CHEK2, PBRM1, ERBB4, TBL1XR1, PPP2R1A, MTOR, ERBB3, ABL1, RUNX1, KRAS, FLT3, GNAS, ARID1A, SMARCA4, FGFR2, CDK12, RAD21, AKT1, NF1, U2AF1, NRAS, MAPK1, CTNNB1, NFE2L2, PTEN, DDX3X, PIK3CA, JAK2, FBXW7, BCL2L11, NOTCH1, KMT2C, RAC1, PIK3R1, CUL1, MLH1, EPHA2, BNC2, MSH2, PIK3CG, STK11, DMD, ZFP36L2, EP300, MED12, TGFBR2, ERBB2, GNA11, CHD8, SF3B1, RB1, CASP8, SMAD4, EGFR, KIT, TP53, TAF1
Column: Table_1.xlsx-CESC-gene
Caption: more than 1% coverage of multiple cancer patients in the 9079 TCGA cohort ( **Table S1**)  Click here for additional data file

Genes (18): FLT3, NFE2L2, FGFR2, IDH2, PIK3CA, SF3B1, KRAS, NRAS, ERBB2, EPHA2, ATR, KMT2C, BAP1, IDH1, FAT1, CDKN2A, TP53, BRAF
Column: Table_1.xlsx-CHOL-gene
Caption: more than 1% coverage of multiple cancer patients in the 9079 TCGA cohort ( **Table S1**)  Click here for additional data file

Genes (64): RET, RAC1, NRAS, SF3B1, DHX9, MTOR, GATA3, ZFHX3, MAP3K1, CTNNB1, SMAD4, HRAS, ATM, ACVR1B, CSMD3, PIK3R1, PIK3CB, SIN3A, MSH2, FGFR3, ARAF, TCF7L2, PDGFRA, MLH1, EGFR, DNMT3A, NCOR1, PTEN, BRCA2, LATS2, MAP2K1, GNAS, EP300, CREBBP, BRAF, FBXW7, APC, DMD, ATF7IP, SMAD2, PIK3CA, AKT1, TP53, EPHA2, MAX, NAV3, MAP2K4, PTPRC, EEF1A1, SMARCA4, RAF1, KRAS, CHD4, CTNND1, FGFR1, ERBB2, ABL1, NSD1, PTCH1, ERBB3, PPP2R1A, PTPN11, IDH1, DICER1
Column: Table_1.xlsx-COAD-gene
Caption: more than 1% coverage of multiple cancer patients in the 9079 TCGA cohort ( **Table S1**)  Click here for additional data file

Genes (13): KRAS, CASP8, SMARCA4, GNA13, ATF7IP, KMT2D, TP53, DDX3X, SIN3A, CREBBP, BRAF, CHD4, MET
Column: Table_1.xlsx-DLBC-gene
Caption: more than 1% coverage of multiple cancer patients in the 9079 TCGA cohort ( **Table S1**)  Click here for additional data file

Genes (50): GNAS, ABL1, CTNNB1, TET2, DMD, RAC1, KRAS, CDK12, PIK3CA, MET, CREBBP, TAF1, MTOR, TP53, SMARCA4, ERBB4, TBL1XR1, PPP2R1A, CHD4, TGFBR2, ATR, IDH1, CDKN2A, CHEK2, GNAQ, SMAD4, NSD1, KDM6A, DDX3X, KEAP1, ATM, STAG2, MSH2, EP300, BCL2L11, RASA1, EPHB6, RHOA, EPHA2, MAP3K1, BRAF, JAK1, NFE2L2, EGFR, TSC1, FBXW7, STK11, DICER1, ACVR1B, ERBB2
Column: Table_1.xlsx-ESCA-gene
Caption: more than 1% coverage of multiple cancer patients in the 9079 TCGA cohort ( **Table S1**)  Click here for additional data file

Genes (30): KRAS, PTPN11, SF3B1, PIK3CA, EGFR, MEN1, EEF1A1, PDGFRA, DICER1, NF1, IDH1, PIK3R1, PIK3CB, SMARCA1, PTPN22, BRAF, BCL2L11, FLT3, MSH6, AXIN2, JAK3, ATRX, FBXW7, ABL1, FGFR3, SMAD4, PTEN, MTOR, NRAS, TP53
Column: Table_1.xlsx-GBM-gene
Caption: more than 1% coverage of multiple cancer patients in the 9079 TCGA cohort ( **Table S1**)  Click here for additional data file

Genes (97): RRAS2, RASA1, NIPBL, EEF1A1, MAPK1, EGFR, TP53, BRCA1, TAF1, KMT2C, RAC1, CDKN2A, CHD8, MSH2, PIK3CA, PPP2R1A, BRAF, NSD1, APC, SMARCA4, PIK3R1, PTPN22, CHEK2, DMD, NOTCH1, ATR, SF3B1, MLH1, DNMT3A, IDH1, LATS2, HRAS, JAK3, PBRM1, JAK1, ARID1A, PIK3CG, SETD2, ACVR1B, CHD3, RB1, SMAD4, PTCH1, AJUBA, BRCA2, CSMD3, PDGFRA, RXRA, NF1, CTNNB1, CDK4, CREBBP, KIT, PTPRD, KDM6A, DDX3X, RET, CUL1, SMC3, HGF, NCOR1, NAV3, BCL2L11, TGFBR2, CDK12, PTEN, SMAD2, NFE2L2, EPHA2, MEN1, PIK3CB, EP300, MTOR, MGA, CHD4, NRAS, FGFR3, AKT1, GNA11, ATRX, ATM, FBXW7, FAT1, NOTCH2, LRRK2, GATA3, KEAP1, FGFR2, KMT2D, IDH2, STK11, NUP93, CASP8, MAP2K1, RHOA, ERBB2, ERBB3
Column: Table_1.xlsx-HNSC-gene
Caption: more than 1% coverage of multiple cancer patients in the 9079 TCGA cohort ( **Table S1**)  Click here for additional data file

Genes (36): FGFR3, TCF12, JAK3, PIK3CB, ATRX, CTNNB1, VHL, KRAS, PIK3CA, FAT1, SF3B1, SMARCA4, DNMT3A, NFE2L2, CHD8, SMAD2, KDM5C, TSC2, PHF6, SETD2, ZFP36L2, BRCA1, PIK3CG, JAK2, ATM, TP53, KEAP1, ERBB4, FGFR1, ATR, PBRM1, BRCA2, RHOB, BAP1, MTOR, PTEN
Column: Table_1.xlsx-KIRC-gene
Caption: more than 1% coverage of multiple cancer patients in the 9079 TCGA cohort ( **Table S1**)  Click here for additional data file

Genes (30): CUL1, SMARCB1, MLH1, RRAS2, PIK3CA, SMARCA4, EPHA2, TP53, EEF1A1, ERBB2, ATM, CHEK2, DNMT3A, ERBB4, VHL, JAK3, MSH2, KRAS, PTPN22, TSC1, MTOR, PIK3CB, BRAF, APC, MET, TSC2, SMAD4, NFE2L2, FGFR3, TGFBR2
Column: Table_1.xlsx-KIRP-gene
Caption: more than 1% coverage of multiple cancer patients in the 9079 TCGA cohort ( **Table S1**)  Click here for additional data file

Genes (18): GATA2, IDH1, KIT, DNMT3A, PHF6, RUNX1, SMC1A, U2AF1, PTPN11, CHD4, FLT3, NRAS, IDH2, ATM, TP53, NF1, MTOR, KRAS
Column: Table_1.xlsx-LAML-gene
Caption: more than 1% coverage of multiple cancer patients in the 9079 TCGA cohort ( **Table S1**)  Click here for additional data file

Genes (39): ACVR1B, SMARCA4, ZBTB20, CIC, RET, CREBBP, EGFR, UNCX, TP53, BRAF, DNMT3A, IDH1, PDGFRA, PTPN11, NOTCH1, MTOR, PTEN, IDH2, MAX, PIK3CB, FGFR2, CHD4, PIK3R1, MAP3K1, FBXW7, SF3B1, TAF1, ATRX, NAV3, KRAS, NRAS, KIT, SETD2, PTPRC, DMD, ATR, NF1, DDX3X, PIK3CA
Column: Table_1.xlsx-LGG-gene
Caption: more than 1% coverage of multiple cancer patients in the 9079 TCGA cohort ( **Table S1**)  Click here for additional data file

Genes (63): MSH6, ALB, TP53, SF3B1, EEF1A1, PTPN22, MAPK1, SETD2, SMAD4, ERBB4, PGR, KIT, ARID1A, MGA, MTOR, ERBB3, DNMT3A, FBXW7, DMD, GATA3, ATM, EGFR, APC, RPS6KA3, TSC1, BRCA2, FGFR3, MAP2K1, TAF1, SMARCA4, RXRA, IDH2, KMT2C, NAV3, PIK3CG, CHD4, EP300, NF1, PRDM1, ARAF, KMT2B, CDKN2A, ATR, ERBB2, KRAS, CTNNB1, KEAP1, RNF43, IDH1, NFE2L2, KMT2A, SIN3A, PIK3CA, NRAS, PPP2R1A, ATRX, BAP1, FLT3, MACF1, PTPRC, JAK1, STAG2, PTPN11
Column: Table_1.xlsx-LIHC-gene
Caption: more than 1% coverage of multiple cancer patients in the 9079 TCGA cohort ( **Table S1**)  Click here for additional data file

Genes (93): KMT2D, TP53, MAP2K1, SMAD2, SF3B1, PTEN, SMAD4, KIT, FBXW7, CTNNB1, CHEK2, KEAP1, ERBB3, LATS2, RUNX1, CNGA4, ESR1, RAF1, NSD1, CDK12, HUWE1, SOS1, STK11, MLH1, SETD2, EGFR, PTPRC, BRAF, FLT3, MTOR, FAT3, MSH2, ATM, ARID1A, ERBB4, FGFR1, CDKN2A, CSMD3, ACVR1B, PIK3CA, SMARCA4, ACVR1, NAV3, ABL1, JAK2, KMT2A, ATR, PDGFRA, APC, MAGI2, RHOA, CASP8, EPHB6, PIK3CG, HGF, JAK3, KRAS, RB1, BRCA2, IDH1, TCF7L2, MSH6, RBM10, U2AF1, MEN1, GNAS, SMARCB1, AXIN2, AMER1, PTPN11, DNMT3A, NOTCH1, PPP2R1A, FGFR2, ZFHX3, CHD8, HRAS, AKT1, POLRMT, SMC1A, EPHA2, NRAS, PIK3CB, TSHZ3, GNA11, MAX, PLCG1, PTCH1, STAG2, RRAS2, RET, NFE2L2, FGFR3
Column: Table_1.xlsx-LUAD-gene
Caption: more than 1% coverage of multiple cancer patients in the 9079 TCGA cohort ( **Table S1**)  Click here for additional data file

Genes (90): SMARCA4, FLT3, MTOR, CDKN2A, MSH2, RB1, PIK3CA, KMT2D, FBXW7, MED12, ATM, KMT2C, PTEN, TP53, BRCA2, FAT3, ESR1, SF3B1, CUL1, NCOR1, TAF1, NF1, TGFBR2, RUNX1, ERBB4, DICER1, TSC2, LIFR, CHD4, CDH1, NFE2L2, DNMT3A, VHL, MSH6, ZFP36L1, ACVR1B, EPHB6, FGFR2, APC, SMAD2, NSD1, PIK3CB, CSMD3, POLE, NRAS, EP300, DDX3X, RET, PTPRC, CREBBP, MLH1, KIT, EPHA2, RAC1, PIK3CG, PTCH1, PPP2R1A, MAGI2, HRAS, ERBB3, CHD8, INPPL1, RHOA, KRAS, NOTCH1, KEAP1, JAK1, JAK2, AKT1, LRRK2, SPOP, FGFR3, TNFAIP3, SETD2, PTPN11, CHEK2, EGFR, RHEB, CASP8, PTPN22, ATRX, LATS2, RPS6KA3, BRCA1, PTPRD, BRAF, RRAS2, PDGFRA, JAK3, SMAD4
Column: Table_1.xlsx-LUSC-gene
Caption: more than 1% coverage of multiple cancer patients in the 9079 TCGA cohort ( **Table S1**)  Click here for additional data file

Genes (11): KRAS, DNMT3A, LATS2, CIC, STAG2, TP53, CREBBP, BAP1, SETD2, SF3B1, EP300
Column: Table_1.xlsx-MESO-gene
Caption: more than 1% coverage of multiple cancer patients in the 9079 TCGA cohort ( **Table S1**)  Click here for additional data file

Genes (50): RUNX1, EP300, PTEN, ATRX, KRAS, ACVR1B, FGFR1, BAP1, SMARCA4, H1-4, NF1, CDKN2A, IRF2, MLH1, FGFR2, RET, TCF7L2, PDGFRA, ERBB3, BRCA1, BRAF, RASA1, KIT, APC, NRAS, ALB, PIK3CB, MSH6, ESR1, TP53, CSMD3, PIK3CA, MGA, ATR, PTPRC, PIK3R1, CDK4, CHEK2, PPP2R1A, DICER1, PTPRD, CHD4, MAP3K1, CTNND1, SIN3A, MAGI2, MAP2K4, JAK3, RB1, ERBB2
Column: Table_1.xlsx-OV-gene
Caption: more than 1% coverage of multiple cancer patients in the 9079 TCGA cohort ( **Table S1**)  Click here for additional data file

Genes (21): ATM, U2AF1, RXRA, KRAS, RHOA, SMAD4, BRCA1, STAG2, SMARCA4, GNAS, TAF1, MAP2K4, NFE2L2, PIK3CA, SF3B1, CDKN2A, CTNNB1, CUL1, DNMT3A, PTCH1, TP53
Column: Table_1.xlsx-PAAD-gene
Caption: more than 1% coverage of multiple cancer patients in the 9079 TCGA cohort ( **Table S1**)  Click here for additional data file

Genes (12): FGFR2, MTOR, BRAF, TP53, IDH1, NF1, HRAS, RET, CHD3, VHL, ATRX, TAF1
Column: Table_1.xlsx-PCPG-gene
Caption: more than 1% coverage of multiple cancer patients in the 9079 TCGA cohort ( **Table S1**)  Click here for additional data file

Genes (47): IDH1, PIK3CG, MEN1, TAF1, SPOP, CHD4, SMAD4, JAK1, CTNNB1, VHL, PTEN, HRAS, FGFR1, RRAS2, ERBB4, U2AF1, PIK3R1, SMAD2, EP300, ERCC2, MLH1, FGFR2, AKT1, RAC1, RHOA, PIK3CA, KDM6A, ATM, PTCH1, TNFAIP3, ZFHX3, BRAF, ZFP36L1, NKX3-1, ATRX, SF3B1, DMD, TP53, ERBB2, SMARCA4, SMARCB1, EPHA2, KRAS, EGFR, CDK12, MAP2K4, PTPRC
Column: Table_1.xlsx-PRAD-gene
Caption: more than 1% coverage of multiple cancer patients in the 9079 TCGA cohort ( **Table S1**)  Click here for additional data file

Genes (27): LATS2, CDK12, CTNNB1, SMAD4, KRAS, TCF7L2, PTPN11, RAF1, BRAF, CREBBP, IDH1, NRAS, CDH1, TP53, ERBB4, PTEN, HUWE1, NF1, ERBB2, PIK3CB, SMARCA4, FBXW7, NFE2L2, ATM, MAP2K1, CHD8, PIK3CA
Column: Table_1.xlsx-READ-gene
Caption: more than 1% coverage of multiple cancer patients in the 9079 TCGA cohort ( **Table S1**)  Click here for additional data file

Genes (30): ZNF133, DMD, APC, PTCH1, ASXL1, PTEN, RASA1, DICER1, JAK1, PTPN11, SF3B1, DNMT3A, ATRX, PIK3CA, NAV3, KIT, RB1, RET, PTPRC, NF1, KRAS, GATA3, ARID1A, CTNND1, ERBB4, CDK4, ATM, TP53, FAT1, EEF1A1
Column: Table_1.xlsx-SARC-gene
Caption: more than 1% coverage of multiple cancer patients in the 9079 TCGA cohort ( **Table S1**)  Click here for additional data file

Genes (94): KMT2C, MSH2, MAPK8IP1, MLH1, PPP2R1A, STK11, PDGFRA, CHD8, MSH6, EGFR, ARID2, CASP8, PTPN11, GNAQ, ATRX, FLT3, CHD4, JAK3, GNAS, PIK3CB, SMAD4, GATA3, NRAS, MAP2K1, PIK3R2, CDK4, RASA1, MTOR, RHOA, PTPN22, RAF1, ABL1, MAP3K4, PIK3CA, VHL, ATR, RBM10, CDK12, PPP6C, RHEB, FGFR3, CREBBP, NKX3-1, FGFR1, FGFR2, IDH1, HRAS, KLF5, SMARCB1, EZH2, TP53, NAV3, FBXW7, SOS1, AKT1, ERBB4, DICER1, ARID1A, CTNNB1, SMARCA4, BAP1, CNOT9, PTEN, KIT, PIK3CG, KRAS, CDKN2A, DDX3X, TSC1, EPHA2, RHOB, SF3B1, FAT3, KMT2B, NF1, RET, PIK3R1, PTCH1, RAC1, KDM5C, ALB, BRAF, KMT2A, TAF1, TCF7L2, APOB, FAT1, GNA11, RB1, SOX17, MAPK1, BNC2, APC, ATM
Column: Table_1.xlsx-SKCM-gene
Caption: more than 1% coverage of multiple cancer patients in the 9079 TCGA cohort ( **Table S1**)  Click here for additional data file

Genes (74): PTPN22, CHD4, CDK12, NCOR1, FLT3, CDKN2A, EGFR, PTPRC, ERBB3, ERBB2, PPP2R1A, SMAD2, PTEN, NUP93, MAP2K4, CREBBP, KRAS, TCF7L2, FBXW7, PIK3CA, BAP1, GNAS, AXIN2, CDH1, EPHA2, RAF1, NAV3, ACVR1B, SF3B1, MTOR, ATR, BRCA2, MEN1, DDX3X, NRAS, ZFP36L2, ARID1A, MLH1, ACVR2A, CDK4, MSH2, FAT3, ATM, MAX, ARID2, FGFR3, STK11, CTNNB1, GATA1, PTPN11, RHOA, TAF1, CASP8, SMAD4, KDM6A, SMARCA4, IDH1, RET, TGFBR2, MAP2K1, KIT, FGFR2, BCL2L11, MAP3K1, LATS2, GATA3, PTCH1, CSMD3, EP300, ERBB4, APC, DMD, TP53, BRAF
Column: Table_1.xlsx-STAD-gene
Caption: more than 1% coverage of multiple cancer patients in the 9079 TCGA cohort ( **Table S1**)  Click here for additional data file

Genes (11): MSH6, KRAS, FAT1, TP53, KIT, JAK2, RRAS2, PIK3CB, NRAS, NAV3, PIK3CA
Column: Table_1.xlsx-TGCT-gene
Caption: more than 1% coverage of multiple cancer patients in the 9079 TCGA cohort ( **Table S1**)  Click here for additional data file

Genes (22): CHD4, SMARCA4, RB1, PIK3R1, PIK3CA, MSH2, NRAS, ZFHX3, KEAP1, ATM, KRAS, ATRX, GNAS, AKT1, HRAS, MEN1, DICER1, CHEK2, PLCG1, PIK3CB, ERBB3, BRAF
Column: Table_1.xlsx-THCA-gene
Caption: more than 1% coverage of multiple cancer patients in the 9079 TCGA cohort ( **Table S1**)  Click here for additional data file

Genes (11): TP53, SMARCA4, PTPN11, NRAS, IDH1, KRAS, MAP3K1, HRAS, TAF1, SF3B1, KIT
Column: Table_1.xlsx-THYM-gene
Caption: more than 1% coverage of multiple cancer patients in the 9079 TCGA cohort ( **Table S1**)  Click here for additional data file

Genes (112): SMARCA4, TSC1, ABL1, SMAD2, ATR, EGFR, ZFP36L2, KIT, CIC, MAP2K1, CDK12, JAK3, DNMT3A, RHOA, VHL, FGFR3, MSH6, BRAF, ACVR1, BRCA1, PTEN, BAP1, CDH1, PIK3CA, CREBBP, AKT1, HRAS, PIK3CB, BRCA2, KDM5C, DICER1, FGFR2, CTNND1, GNAS, ERBB3, RIT1, ZFHX3, ACVR2A, PIK3R1, JAK2, NRAS, TAF1, PIK3CG, NSD1, MGA, MAPK1, ARID2, RB1, PTPN11, NFE2L2, ERBB2, RET, KDM6A, BCL2L11, CNOT9, FBXW7, MAX, MED12, SOS1, CTCF, ERBB4, RRAS2, CTNNB1, MEN1, ATM, EP300, MLH1, CASP8, FAT1, RUNX1, KEAP1, PBRM1, SF3B1, PTCH1, GATA1, GNA11, CHEK2, DDX3X, MAP3K1, NAV3, EPHA2, JAK1, SETD2, SMARCB1, ACVR1B, RAC1, SIN3A, PTPN22, APC, KRAS, SPOP, MTOR, TP53, IDH1, DMD, ATRX, CHD4, PDGFRA, PPP2R1A, ATF7IP, U2AF1, ARID1A, CSMD3, NIPBL, CDK4, NOTCH1, MET, CHD8, CHD3, NF1, MACF1, FGFR1
Column: Table_1.xlsx-UCEC-gene
Caption: more than 1% coverage of multiple cancer patients in the 9079 TCGA cohort ( **Table S1**)  Click here for additional data file

Genes (20): CREBBP, U2AF1, TP53, ACVR1B, ARID1A, FBXW7, PIK3CA, RRAS2, CHEK2, ERBB3, PPP2R1A, TAF1, CHD4, RB1, DICER1, DMD, KRAS, FGFR3, PTEN, KMT2B
Column: Table_1.xlsx-UCS-gene
Caption: more than 1% coverage of multiple cancer patients in the 9079 TCGA cohort ( **Table S1**)  Click here for additional data file

Genes (11): APC, FBXW7, SF3B1, MTOR, BAP1, PDGFRA, PPP2R1A, GNA11, SMARCA4, ERBB4, GNAQ
Column: Table_1.xlsx-UVM-gene
Caption: more than 1% coverage of multiple cancer patients in the 9079 TCGA cohort ( **Table S1**)  Click here for additional data file

Paper: PMC8186784
